Paper: PMC2816363
Source: Rummagene, which extracts columns of genes from supplementary tables. Genes are given as human symbols even where the study used another organism, and not in the table's order.

Column: hep0048-0953.nxml--Gene_Symbols
Caption: The mRNA levels indicated in Tables 1 and **2**  Genes Perfectly Discriminated Between Percutaneous Normal Liver and Surgical Nontumoral Liver Patients According to Nature of the Adjacent Tumor (Benign Versus Malignant) in the Surgical Nontumoral GroupGenes up-regulated in surgical nontumoral liver patientsPAI1THBS1IL8PTGS2CXCR4JUNFOSGenes down-regulated in surgical nontumoral liver patientsIHH
Genes (8): CXCR4, JUN, CXCL8, IHH, SERPINE1, FOS, THBS1, PTGS2

Column: hep0048-0953.nxml--Alternate_Symbols
Genes (7): TPSAB1, SOCS3, CCL2, SERPINE1, MT-CO2, SERPINB2, EGR1
